Paper: PMC6039550
Source: Rummagene, which extracts columns of genes from supplementary tables. Genes are given as human symbols even where the study used another organism, and not in the table's order.

Column: fimmu-09-01537.nxml--Target_gene
Caption: for 48 h. After three washes with DMEM medium, the cells were post-stimulated with **1**  List of primers used in this study for RT-PCRβ-actinIL-6CXCL8CCL2IL-1-βIL-10TLR2TLR4TGF-βA20IRAKM-1TollipSIGIRR
Genes (8): CCL2, CXCL8, IL10, IL6, SIGIRR, TLR2, TLR4, TNFAIP3
